Paper: PMC12630477
Source: Rummagene, which extracts columns of genes from supplementary tables. Genes are given as human symbols even where the study used another organism, and not in the table's order.

Column: 12672_2025_Article_3966.nxml-Table_1-Node
Genes (10): IL1B, SOX9, IFI44L, EGF, FN1, COL20A1, CDH1, TNF, EPSTI1, AHR

Column: 12672_2025_Article_3966.nxml-Table_1-Ensembl
Genes (8): IL1B, FN1, EGF, IFI44L, CDH1, TNF, SOX9, AHR
